Gene lists read by software from the paper's tables and supplementary files (Rummagene). Names were converted to human gene symbols, whatever the organism studied; row order is not kept.

Genes (8): KAT8 KAT2B EP300 HAT1 CREBBP KAT2A KAT5 TMPRSS11D
Column: srep39787-s1.xls-Table_S4-Unnamed_4
Caption: Supplementary Tables

Genes (7): KAT5 HAT1 KAT2B CREBBP EP300 KAT8 KAT2A
Column: srep39787.nxml--HAT
Caption: sequences of the testing data set to GPS-PAIL and ASEB to calculate the performances (**Table 2**)  Comparison of GPS-PAIL with ASEB1132, by using 158 non-human HAT-specific sites of 45 proteins as the testing data setGPS-PAIL (LOO)EP300HAT1KAT2AKAT2BKAT5KAT8GPS-PAIL (Testing)ASEB (Testing)KAT2A/KAT2B

Genes (6): HAT1 KAT2B KAT2A EP300 KAT5 KAT8
Column: srep39787.nxml--Unnamed_0

Paper: PMC5177928
